Paper: PMC7862712
Source: Rummagene, which extracts columns of genes from supplementary tables. Genes are given as human symbols even where the study used another organism, and not in the table's order.

Column: fgene-11-632861.nxml--RBP
Caption: of 500~7,000 nt in the final data set. The data statistics are shown in **Table 1**  Experimental datasetsIGF2BP2IGF2BP3LIN28ALIN28BMETTL3MOV10PTBPUM2QKISFRS1TAF15TDP43TIA1TIAL1TNRC6U2AF65WTAPZC3H7B
Genes (17): HNRNPD, DGCR8, AGO3, AGO1, IGF2BP1, RBFOX2, HNRNPC, FUS, FMR1, AGO2, FXR1, ALKBH5, EWSR1, EIF4A3, FXR2, ELAVL1, CAPRIN1

Column: fgene-11-632861.nxml--RBP_1
Caption: of 500~7,000 nt in the final data set. The data statistics are shown in **Table 1**  Experimental datasetsIGF2BP2IGF2BP3LIN28ALIN28BMETTL3MOV10PTBPUM2QKISFRS1TAF15TDP43TIA1TIAL1TNRC6U2AF65WTAPZC3H7B
Genes (17): IGF2BP3, WTAP, TIA1, MOV10, LIN28B, PUM2, QKI, U2AF2, METTL3, TNRC6A, TIAL1, TAF15, IGF2BP2, ZC3H7B, SRSF1, LIN28A, PTBP1
